Paper: PMC8801199
Gene lists read by software from the paper's tables and supplementary files (Rummagene). Names were converted to human gene symbols, whatever the organism studied; row order is not kept.

Column: 40996_2022_Article_833.nxml--Challenges
Caption: 0.3. The overall Kaiser–Meyer–Olkin (KMO) measure is 0.792 with individual KMO measures greater than 0.**5**  Communalities from PCA for challengesCommunalitiesC1C2C3C4C5C6
Genes (5): C2 C3 C4A C5 C6
